Paper: PMC7753955
Gene lists read by software from the paper's tables and supplementary files (Rummagene). Names were converted to human gene symbols, whatever the organism studied; row order is not kept.

Column: main.nxml--Unnamed_0
Caption: prepared with the addition of variable concentrations of HANPs and AgNPs as indicated in **Table 1**  Composition, mechanical properties and cell viability assay of the prepared nanofibrous compositesF1F2F3F4F5F6F7F8
Genes (6): F8 F3 F7 F5 F2 ATP5PF
